Paper: PMC11842447
Source: Rummagene, which extracts columns of genes from supplementary tables. Genes are given as human symbols even where the study used another organism, and not in the table's order.

Column: PHY2-13-e70119.nxml-TABLE_2-Stain
Genes (6): CD4 CD68 CD8A KIT MME SDC1
